Paper: PMC12255780 (part 1 of 3)
Source: Rummagene, which extracts columns of genes from supplementary tables. Genes are given as human symbols even where the study used another organism, and not in the table's order.

Column: 41419_2025_7854_MOESM2_ESM.xlsx-B_heatmap_TPM_annRow_LFC2-Unnamed_8; 41419_2025_7854_MOESM2_ESM.xlsx-B_heatmap_TPM_annRow_LFC2-Unnamed_10; 41419_2025_7854_MOESM2_ESM.xlsx-D_heatmap_TPM_annRow_LFC1-Unnamed_8; 41419_2025_7854_MOESM2_ESM.xlsx-D_heatmap_TPM_annRow_LFC1-Unnamed_10; 41419_2025_7854_MOESM2_ESM.xlsx-G_DEGs_MLN_vs_Ctrl-Unnamed_1
Genes (1377): AARD, ABCA4, ABCA9, ABCB1, ABCC2, ABCC9, ABCG2, ABI3BP, ABL2, ABLIM2, ABTB3, ACE, ACE2, ACER3, ACHE, ACKR2, ACP7, ACSL5, ACSS1, ACTBL2, ACTC1, ACTL10, ACVR1C, ADAM12, ADAMTS13, ADAMTS16, ADAMTS20, ADAMTS4, ADAMTS6, ADAMTSL1, ADAMTSL5, ADCK1, ADCY8, ADCYAP1, ADGRF1, ADGRG3, ADH4, ADIRF, ADORA2A, ADRA1D, AEBP1, AFF3, AFP, AGMO, AGR2, AGT, AGTR1, AIM2, AK5, AK8, AKAP5, AKNAD1, AKR1B1, AKR1B10, AKR1B15, AKR1C1, AKR1C2, AKR1C3, ALDH16A1, ALDH1A3, ALDH3A1, ALDH8A1, ALK, ALOX5AP, ALPK2, AMTN, AMY1C, ANGPT4, ANGPTL2, ANK2, ANKFN1, ANKRD1, ANKRD2, ANKRD30A, ANKRD36C, ANKRD55, ANO1, ANTXR2, ANXA10, AOC2, AP1M2, AP2B1, APLN, APOBEC3C, APOBEC3G, APOL1, APOL2, APOL4, AQP3, AREG, ARG2, ARHGAP24, ARHGAP30, ARHGAP44, ARHGEF9, ARL15, ARL4D, ARMC12, ARNT2, ARSD, ARSG, ARSI, ARTN, ASB13, ASB2, ASB4, ASB5, ASB9, ASGR1, ASS1, ASTN1, ASZ1, ATF3, ATG7, ATG9B, ATP13A5, ATP1B2, ATP6V0D2, ATP8A2, ATP8B1, AURKC, AVPI1, B3GALT1, B3GNT7, B3GNT8, BABAM2, BATF, BATF2, BBS9, BCAN, BCAS1, BCAS3, BCL2L15, BDKRB1, BDKRB2, BEAN1, BEST1, BEST2, BEX2, BHLHE41, BLVRB, BMP10, BMP3, BMP5, BRSK1, BSN, BSPRY, BST2, BTBD2, BTBD8, BTBD9, BTG2, BTN1A1, BTNL8, C10orf67, C11orf86, C19orf18, C1QTNF2, C1QTNF3, C1orf105, C1orf116, C1orf54, C20orf141, C2CD4A, C2orf15, C2orf66, C3, C3AR1, C3orf52, C5AR1, C6orf58, C8G, C8orf44-SGK3, C8orf89, CA4, CA9, CABLES1, CABYR, CACNA1S, CACNB4, CADPS2, CALB1, CALCA, CALHM3, CAMK1D, CAMK2B, CAMK2N1, CAMP, CAPN12, CAPN3, CARMIL3, CASZ1, CBX8, CC2D2A, CCDC102B, CCDC169, CCDC170, CCDC175, CCDC183, CCDC190, CCDC191, CCDC70, CCK, CCL2, CCL20, CCL22, CCL26, CCNB3, CCND1, CCNE2, CCT6B, CD274, CD3D, CD40, CD53, CD79A, CD80, CD86, CDH11, CDH12, CDH13, CDH24, CDH26, CDHR4, CDK14, CDK5RAP2, CDKN2D, CDNF, CDRT4, CDSN, CDT1, CEACAM3, CEBPD, CEBPE, CEMIP, CES1, CFAP126, CFAP44, CFAP45, CFAP70, CFHR1, CGA, CGB5, CGB7, CGB8, CHAC1, CHGA, CHRM3, CHRNA6, CHRNA9, CHRNE, CIBAR2, CILP, CIMAP2, CKMT2, CLCF1, CLCNKB, CLDN10, CLDN2, CLDN3, CLEC12B, CLEC18A, CLEC18B, CLEC19A, CLEC1A, CLEC1B, CLEC7A, CLSPN, CLTRN, CLYBL, CMKLR2, CMPK2, CNGA1, CNIH2, CNN1, CNTN1, CNTN5, COL11A1, COL13A1, COL15A1, COL18A1, COL1A2, COL3A1, COL4A3, COL4A5, COL5A2, COL6A1, COL6A3, COLQ, CORO6, COX6B2, COXFA4L3, CP, CPA2, CPA4, CPEB1, CPLX1, CPNE6, CPPED1, CPQ, CPS1, CPZ, CREB3L3, CREM, CRYAB, CRYBG2, CSAG2, CSF3, CSGALNACT1, CSMD2, CSMD3, CSPG4, CSRP3, CSTA, CT45A1, CT45A5, CTAGE15, CTAGE8, CTH, CXCL10, CXCL5, CXCL8, CYB5D2, CYBB, CYP11A1, CYP19A1, CYP24A1, CYP26B1, CYP2E1, CYP3A7, CYP4F11, CYP4F3, DACH1, DAND5, DAPP1, DAW1, DCC, DCHS2, DCLK1, DCP1B, DCSTAMP, DCT, DDI2, DDIT3, DDX10, DDX60L, DENND1A, DENND1C, DENND2C, DET1, DGAT2, DHRS3, DIRAS3, DIS3L2, DLX2, DMBT1, DMBX1, DMRT1, DNAAF8, DNAH1, DNAH10, DNAI4, DNAJB4, DNAJC5G, DNASE2B, DPYD, DRC1, DRGX, DSCC1, DTD1, DUSP1, DUSP21, E2F1, E2F2, EBLN1, ECM1, EDN1, EDN2, EEFSEC, EFCAB6, EFHD1, EFR3B, EGF, EGFLAM, EGR1, EGR2, EGR3, EGR4, EHD3, EHF, EID3, EIF5A2, ELAPOR1, ELOVL3, EML1, ENAM, ENOX2, ENPP2, EPGN, EPHA10, EPHA3, EPHX2, EPS8L1, EREG, ERMARD, ERMN, ESR1, ESRRB, EVI2A, EVI2B, EXOC3L1, EXOC4, F2RL2, FABP3, FAM131B, FAM135B, FAM13C, FAM171B, FAM177B, FAM20A, FAM25A, FAM3D, FAM43A, FAM78A, FAM78B, FAM9B, FANCF, FAXDC2, FBP1, FBXL17, FBXO25, FBXO40, FCGBP, FCMR, FCRLB, FERMT3, FGB, FGF14, FGF16, FGF19, FGF20, FGF21, FGL2, FHOD3, FILIP1, FJX1, FKBP7, FLNC, FLRT1, FMN1, FNDC10, FNDC3B, FOS, FOSB, FOXA3, FOXD4, FOXL2NB, FREM1, FRG2C, FRMD5, FRMPD2, FRZB, FSCN2, FTCDNL1, FUT1, FUT3, FUT8, FYB1, GABRA6, GABRG3, GABRQ, GADD45A, GAGE1, GAL3ST1, GALNT10, GAREM2, GARIN1A, GARIN5A, GAST, GBP1, GBP4, GBP5, GBP6, GBP7, GCKR, GCLM, GCNA, GCNT3, GDAP1L1, GGACT, GIPC2, GIPR, GKN2, GLA, GLI1, GLP2R, GLRA3, GLYATL3, GMDS, GNA14, GNG7, GNGT2, GOLGA8O, GOLGA8Q, GP9, GPC6, GPD1L, GPM6B, GPNMB, GPR132, GPR137C, GPR156, GPR3, GPR37L1, GPR4, GPR65, GPR87, GPRASP3, GPRC5A, GPX2, GRAP, GRID2, GSDMA, GSDMC, GSG1, GSR, GUCY1A1, GUCY1A2, H1-4, H2AB1, H2AB3, H2AC13, H4C15, H4C9, HACD4, HAP1, HAPLN1, HAS3, HBEGF, HCN3, HELZ2, HES4, HGD, HGF, HHIPL2, HIVEP3, HKDC1, HLCS, HMGA2, HNF4A, HOXA1, HOXA13, HOXB13, HPCAL4, HPD, HPGD, HRG, HSD17B13, HSD17B2, HSH2D, HSPA2, HSPG2, HTR1D, HTR1E, HTRA1, HTRA3, HUS1B, HVCN1, HYAL1, ICA1, IDO1, IFI35, IFI6, IFITM1, IFNG, IGF2, IGF2BP1, IGFN1, IGSF10, IKBKE, IL11, IL12A, IL18BP, IL1A, IL1B, IL1R2, IL1RN, IL24, IL2RG, IL33R, IL36A, IL37, IMMP2L, IMPG1, INAFM1, INHBB, INHBE, INSL4, INSM2, IQCF1, IQCK, IRAK2, IRF1, IRF2BPL, IRF7, ISL2, ITGB2, ITGB4, ITGB7, ITGBL1, ITPKA, JDP2, JPH4, KAT14, KBTBD8, KCNE4, KCNF1, KCNG3, KCNH3, KCNH5, KCNJ2, KCNJ6, KCNK9, KCNMB2, KCNT2, KCNU1, KCTD16, KCTD4, KDM4B, KDR, KHDC1L, KIAA0825, KIAA1210, KIAA1549L, KIAA1755, KISS1, KISS1R, KL, KLC3, KLHDC1, KLHDC7B, KLHL41, KLHL6, KLK5, KLRC1, KLRC2, KLRG1, KPNA7, KPRP, KRT14, KRT16, KRT17, KRT32, KRT34, KRT39, KRT6B, KRT81, KRT83, KRT86, KRT9, KRTAP1-3, KRTAP1-5, KRTAP13-2, KRTAP19-5, KRTAP2-3, KRTAP20-2, KRTAP21-2, KRTAP3-1, KRTAP3-2, KRTAP4-12, KRTAP4-4, KRTAP4-9, KRTAP7-1, KRTCAP3, KSR2, L1TD1, LAMA1, LAMA3, LAMA4, LAMB4, LAT2, LAX1, LAYN, LBH, LCAT, LCK, LCN2, LENG9, LEPR, LFNG, LGI1, LGR5, LHPP, LHX2, LIM2, LIMA1, LINGO2, LMOD3, LOC107983987, LOXL1, LPP, LRFN5, LRG1, LRMDA, LRP2, LRRC15, LRRC17, LRRC25, LRRC31, LRRC39, LRRC4B, LRRC69, LRRC70, LRRN4, LRRTM3, LSAMP, LTBP1, LUM, LY6K, LY9, LY96, LYPD3, LYPD5, LYRM9, LYZ, MACROD1, MACROD2, MAFA, MAFG, MAFK, MAGEC1, MALL, MAML2, MAML3, MAP2, MAP2K6, MAP3K14, MAP4K1, MAP4K4, MAP6, MAP7D3, MAPT, MARCOL, MASP1, MATN1, MATN4, MBOAT4, MC4R, MCAM, MCEMP1, MCMDC2, MDGA1, MDH1B, MEDAG, MEIG1, MEIOB, MEOX1, MEP1B, MESP2, MFAP2, MGP, MICB, MINAR1, MIOX, MISP, MLF1, MLLT11, MMP1, MMP10, MMP12, MMP13, MMP20, MMP3, MMP7, MN1, MNS1, MOB3C, MPRIP, MPZ, MROH2A, MRPL48, MS4A7, MSI1, MSI2, MSLN, MSMP, MSRA, MUC13, MUC19, MUC2, MUC3A, MUC5AC, MUC5B, MUC6, MUC7, MUSK, MXD1, MYBPC1, MYC, MYCT1, MYL10, MYO15B, MYO16, MYO1D, MYOC, MZB1, NAALADL2, NAIP, NANOS1, NBPF4, NCAM2, NCF2, NDP, NEBL, NECTIN4, NEFL, NEIL3, NEUROG2, NFIA, NFKBIA, NFKBIZ, NGF, NHS, NKAIN2, NKAIN3, NKX2-1, NKX3-1, NLRC4, NLRP10, NOG, NOS3, NOTCH3, NOX5, NPAS2, NPIPA1, NPIPB8, NPPC, NPR1, NR4A1, NR4A2, NRCAM, NRG1, NRG2, NRN1L, NRP1, NT5DC1, NTMT2, NTN1, NTN5, NTRK2, NTSR1, NUBPL, NUDT3, NUDT7, NWD1, ODAD2, ODAPH, ODF1, OLAH, OLFML3, OLR1, OMA1, ONECUT3, OR10AC1, OR14A2, OR14K1, OR2L3, OR2M3, OR2M4, OR2T33, OR6F1, OR8D1, OSCAR, OSGIN1, OSGIN2, OSR2, OTOF, OVCH1, OXTR, P2RX5, P2RX7, P2RY6, PABIR3, PADI3, PALMD, PANX3, PAPPA, PAPPA2, PAQR9, PARD3B, PARP4, PAX5, PBX1, PBX4, PCDH12, PCDH7, PCDHB3, PCDHGA10, PCDHGA12, PCDHGA9, PCDHGB2, PCDHGB7, PCDHGC3, PCDHGC5, PCLAF, PDCD1LG2, PDE7B, PDE8B, PDGFB, PDIA4, PDZK1IP1, PECAM1, PFKFB1, PGR, PHACTR3, PI3, PIK3C2G, PITX3, PKD1L3, PKMYT1, PLA2G4C, PLA2G4D, PLAAT2, PLCXD2, PLCZ1, PLD1, PLET1, PLIN1, PLK1, PLK3, PLN, PLPP7, PLPPR4, PMFBP1, PNMA2, PODXL, PODXL2, POU3F2, PPARGC1A, PPBP, PPM1H, PPP1R3A, PPP2R2B, PPY, PRDM1, PRDM9, PRG4, PRKAR1B, PRKCA, PRKN, PRND, PROM1, PRPH, PRR15, PRRT4, PRSS2, PRSS8, PSD2, PSD3, PSG6, PSG9, PSMC3IP, PTGIR, PTGR1, PTHLH, PTK2, PTN, PTP4A3, PTPN22, PTPN7, PTPRC, PTPRCAP, PTPRD, PTPRM, PTPRZ1, PXDN, PXDNL, PYGB, QPCT, QTMAN, RAB15, RAB38, RAB39A, RAB42, RAB9B, RAD51AP1, RADX, RAET1L, RAI14, RALGPS1, RAMP1, RASA3, RASAL1, RASGRP2, RASL10A, RASL11B, RASSF9, RBM11, RBM24, RBP7, RCAN2, RDH5, REG4, RELL1, RELT, RFLNB, RFPL4A, RGS18, RGS22, RGS4, RGS7, RGS9, RHBG, RHEBL1, RHOH, RHOU, RIN2, RIPPLY2, RIT1, RLBP1, RNF103-CHMP3, RNF152, RNF222, RNF223, ROR1, RP1, RPRM, RPRML, RPS6KA2, RRAD, RRAS2, RRM2, RSAD2, RTBDN, RTL9, RTN4RL1, RUSC2, RYR3, S100A14, S100G, S100P, S1PR5, SAA1, SAA2, SAA2-SAA4, SACK1A, SACK1B, SACK1G, SAMD12, SAMD9, SAMD9L, SAT1, SBK2, SBK3, SCARA5, SCARB1, SCART1, SCFD2, SCHIP1, SCN1A, SCN3A, SCN7A, SCNN1B, SCNN1G, SCUBE3, SDCBP2, SDS, SEC14L5, SEC16B, SEMA3D, SEMA3F, SERPINA1, SERPINA3, SERPINB2, SERPINB3, SERPINB4, SERPINF2, SERPING1, SESN2, SFN, SFRP1, SGIP1, SH2D3C, SH2D6, SH3RF3, SH3YL1, SHH, SHISA2, SHISAL1, SI, SIGLEC9, SIRPB2, SIRPD, SIX3, SKOR1, SLAMF9, SLC10A4, SLC12A8, SLC13A4, SLC15A3, SLC16A2, SLC16A5, SLC17A7, SLC1A2, SLC25A21, SLC25A25, SLC25A27, SLC26A4, SLC26A8, SLC2A10, SLC2A3, SLC30A3, SLC35D3, SLC38A3, SLC38A4, SLC39A11, SLC40A1, SLC44A4, SLC4A4, SLC4A9, SLC51A, SLC52A1, SLC5A11, SLC5A12, SLC6A14, SLC8A2, SLC9A2, SLCO4A1, SLCO4C1, SLCO6A1, SLITRK3, SLITRK6, SMAD6, SMCO4, SMIM10L2B, SMIM18, SMIM34, SMIM43, SMPD3, SMR3B, SMYD3, SNAI1, SND1, SNORC, SNPH, SORBS2, SORL1, SOX15, SOX21, SOX30, SP140, SP6, SPACDR, SPANXA1, SPANXA2, SPANXB1, SPANXC, SPANXD, SPANXN4, SPARC, SPATA17, SPATA31H1, SPDYA, SPEF2, SPHK1, SPINK1, SPINK13, SPINK2, SPINK4, SPINK5, SPINK6, SPINK7, SPNS3, SPOCK2, SPP1, SPTLC3, SPTSSB, SPX, SRGAP3, SRGN, SRRM3, SRSF12, SRXN1, SSMEM1, SSTR1, SSTR2, SSTR5, ST3GAL1, ST6GAL1, ST8SIA5, STARD6, STAT2, STATH, STEAP1B, STEAP3, STK17B, STMND1, STX11, STXBP5L, STYK1, SULF2, SULT1C4, SULT1E1, SUMF1, SUN3, SV2A, SVEP1, SYN2, SYNE4, SYNGR4, SYNJ2, SYNPO2, SYTL5, TAAR1, TACR1, TAGLN, TAGLN3, TAP1, TAS1R3, TBC1D22A, TBC1D5, TBX2, TBX4, TBXAS1, TCN1, TCP10L, TCTN1, TEF, TENM1, TENM4, TENT5B, TEX12, TEX14, TEX19, TEX30, TEX36, TEX48, TEX50, TFAP4, TFF2, TFPI2, TG, TH, THEMIS2, THSD4, TIMP4, TLR10, TM4SF19, TM4SF20, TMC5, TMC8, TMEFF1, TMEM117, TMEM129, TMEM132A, TMEM139, TMEM140, TMEM163, TMEM178A, TMEM190, TMEM198, TMEM200B, TMEM239, TMEM255A, TMEM265, TMEM40, TMEM45B, TMEM61, TMEM71, TMPRSS11B, TMPRSS11F, TMPRSS2, TMPRSS5, TMSB15A, TMT1A, TNF, TNFRSF13B, TNFRSF6B, TNFRSF8, TNFSF14, TNFSF15, TNFSF18, TNFSF9, TNIP1, TNIP3, TNS1, TNXB, TPCN1, TPM4, TRAPPC9, TREML4, TRHR, TRIM29, TRIM31, TRIM40, TRIM54, TRIM69, TRPC3, TRPC6, TRPV6, TSKS, TSLP, TSPAN15, TSPAN18, TSPAN2, TSPAN4, TSPAN8, TSPEAR, TSSK3, TTC28, TTC29, TTLL1, TVP23A, TXNRD3, TYRO3, UCP1, UGT1A8, UGT2A1, UNC13C, UNC13D, UNC5C, UNC79, UPB1, UPK1B, UPK3BL1, USP44, UTS2, VASH1, VCAM1, VCX2, VCX3A, VCX3B, VILL, VIPR1, VNN1, VNN2, VSIR, VSTM1, VTCN1, VWA1, WNT11, WNT4, WNT5B, WNT9A, WWP2, YOD1, ZBED2, ZBTB12, ZBTB34, ZBTB43, ZC3H12A, ZC3H12B, ZCCHC12, ZDHHC11, ZDHHC18, ZFAND2A, ZFP2, ZFP36, ZNF114, ZNF117, ZNF208, ZNF233, ZNF33B, ZNF467, ZNF469, ZNF497, ZNF512, ZNF541, ZNF560, ZNF575, ZNF618, ZNF665, ZNF711, ZNF716, ZNF829, ZNF862, ZNF878

Column: 41419_2025_7854_MOESM2_ESM.xlsx-B_heatmap_TPM_annRow_LFC2-Unnamed_15; 41419_2025_7854_MOESM2_ESM.xlsx-C_shARFeffect_MLNtargets_LFC2-Unnamed_3
Genes (144): ACTBL2, ACTC1, ADAMTSL1, ADORA2A, AEBP1, AGT, ANGPTL2, ANKFN1, ANO1, APLN, APOBEC3G, ARNT2, ASB2, B3GNT7, BCAN, BCAS1, BDKRB1, BDKRB2, BEAN1, BEX2, BSN, BTN1A1, C1QTNF2, C3, CA4, CCL2, CCL20, CCL22, CDH12, CDH26, CES1, CFAP126, CGB5, CGB7, CGB8, CIMAP2, CLCNKB, CNN1, COXFA4L3, CPQ, CREB3L3, CSF3, CSPG4, CTAGE15, CYP24A1, CYP4F11, DCT, DENND1C, DMRT1, EGR3, EHF, FAM9B, FBXO40, FCMR, FGF20, FRZB, GAL3ST1, GBP6, HOXA1, HPCAL4, HPGD, HSD17B13, HTRA3, IGF2, IGFN1, IKBKE, IL1B, IL24, IL37, ITGB2, KCNH3, KCNH5, KIAA1755, KLC3, KLRC2, KRT16, KRT6B, KRTAP1-3, LCK, LCN2, LHX2, LRRN4, LUM, LY6K, MAP6, MCEMP1, MEP1B, MUC5AC, MYBPC1, MYOC, NEUROG2, NKX2-1, ODAPH, P2RX7, P2RY6, PAPPA, PLA2G4D, PLPPR4, PPY, PRSS8, PTGIR, PTN, RAB42, RASL10A, RBM24, RBP7, REG4, RHBG, RTBDN, S1PR5, SCN3A, SCNN1B, SCNN1G, SERPINA1, SERPINB3, SHH, SHISAL1, SIRPB2, SIX3, SLC10A4, SLC38A3, SLC52A1, SLITRK3, SPANXN4, SPATA31H1, SPINK2, SSTR2, TH, THEMIS2, TLR10, TMEM163, TMEM255A, TNF, TNFSF14, TRIM29, TSPAN2, UGT1A8, UGT2A1, UNC13C, VCAM1, VIPR1, VWA1, ZNF467, ZNF711

Column: 41419_2025_7854_MOESM2_ESM.xlsx-D_heatmap_TPM_annRow_LFC1-Unnamed_15
Genes (339): ABI3BP, ABTB3, ACHE, ACSL5, ACSS1, ACTBL2, ACTC1, ACVR1C, ADAM12, ADAMTS4, ADAMTS6, ADAMTSL1, ADORA2A, AEBP1, AGMO, AGT, AGTR1, AKR1C2, ALDH16A1, ANGPTL2, ANK2, ANKFN1, ANO1, AP1M2, APLN, APOBEC3C, APOBEC3G, AQP3, ARHGAP30, ARNT2, ARSI, ASB2, ASGR1, ASS1, B3GALT1, B3GNT7, BATF2, BCAN, BCAS1, BCL2L15, BDKRB1, BDKRB2, BEAN1, BEX2, BHLHE41, BSN, BSPRY, BTN1A1, C1QTNF2, C1orf105, C20orf141, C3, C3AR1, C8orf44-SGK3, CA4, CACNA1S, CAMP, CASZ1, CCL2, CCL20, CCL22, CDH12, CDH13, CDH26, CDKN2D, CDRT4, CEACAM3, CES1, CFAP126, CGB5, CGB7, CGB8, CHGA, CHRNA6, CIMAP2, CLCNKB, CLDN2, CLEC19A, CLTRN, CNIH2, CNN1, CNTN5, COL13A1, COL15A1, COL1A2, COXFA4L3, CP, CPQ, CPS1, CPZ, CREB3L3, CRYAB, CSF3, CSPG4, CTAGE15, CYP19A1, CYP24A1, CYP3A7, CYP4F11, CYP4F3, DCC, DCHS2, DCSTAMP, DCT, DDX60L, DENND1C, DLX2, DMRT1, DNAH10, DNASE2B, DRGX, EFHD1, EGF, EGR3, EHF, ELOVL3, ERMN, EVI2A, EVI2B, FAM25A, FAM78A, FAM9B, FBXO25, FBXO40, FCGBP, FCMR, FGB, FGF20, FILIP1, FOS, FRZB, GABRQ, GAL3ST1, GAST, GBP6, GCKR, GCNT3, GIPR, GKN2, GOLGA8O, GPM6B, GPR4, GPRASP3, GRAP, HAP1, HELZ2, HGD, HOXA1, HPCAL4, HPD, HPGD, HSD17B13, HSD17B2, HSH2D, HTR1D, HTRA3, HYAL1, ICA1, IDO1, IFI6, IFITM1, IFNG, IGF2, IGF2BP1, IGFN1, IKBKE, IL1A, IL1B, IL24, IL36A, IL37, INHBB, ITGB2, ITGB7, JPH4, KCNH3, KCNH5, KCNU1, KHDC1L, KIAA1755, KLC3, KLHL41, KLRC2, KRT16, KRT6B, KRTAP1-3, KRTAP1-5, KRTAP13-2, KRTAP4-4, LAMB4, LAT2, LCK, LCN2, LHX2, LPP, LRG1, LRMDA, LRRC15, LRRN4, LUM, LY6K, MAP2, MAP6, MAP7D3, MASP1, MCAM, MCEMP1, MDGA1, MEP1B, MMP1, MMP10, MMP3, MPZ, MSMP, MUC13, MUC5AC, MYBPC1, MYOC, NEUROG2, NKX2-1, NOG, NRCAM, ODAPH, OLFML3, ONECUT3, OR14K1, OR2M4, P2RX5, P2RX7, P2RY6, PALMD, PAPPA, PAQR9, PARD3B, PCDH7, PCDHGC5, PDGFB, PECAM1, PITX3, PLA2G4D, PLET1, PLPPR4, PNMA2, POU3F2, PPBP, PPY, PRDM1, PRPH, PRSS8, PSG9, PTGIR, PTN, PTPN22, RAB42, RASL10A, RBM24, RBP7, RDH5, REG4, RHBG, RTBDN, S100G, S1PR5, SACK1A, SCFD2, SCN3A, SCNN1B, SCNN1G, SCUBE3, SERPINA1, SERPINB2, SERPINB3, SFRP1, SH2D3C, SHH, SHISA2, SHISAL1, SIRPB2, SIX3, SLC10A4, SLC15A3, SLC17A7, SLC26A8, SLC30A3, SLC38A3, SLC38A4, SLC52A1, SLC9A2, SLCO4C1, SLITRK3, SMR3B, SNAI1, SNPH, SORBS2, SOX15, SP6, SPACDR, SPANXN4, SPATA31H1, SPHK1, SPINK2, SRRM3, SSTR2, ST6GAL1, SULT1E1, SUN3, TBC1D5, TENT5B, TH, THEMIS2, TLR10, TMC8, TMEM163, TMEM200B, TMEM255A, TMEM265, TMPRSS11F, TNF, TNFSF14, TREML4, TRIM29, TRPC3, TRPC6, TSPAN2, TVP23A, UGT1A8, UGT2A1, UNC13C, UTS2, VCAM1, VIPR1, VNN1, VSTM1, VTCN1, VWA1, WNT5B, ZNF467, ZNF469, ZNF711

Column: 41419_2025_7854_MOESM2_ESM.xlsx-E_shARFeffect_MLNtargets_LFC1-Unnamed_3
Genes (340): ABI3BP, ABTB3, ACHE, ACSL5, ACSS1, ACTBL2, ACTC1, ACVR1C, ADAM12, ADAMTS4, ADAMTS6, ADAMTSL1, ADORA2A, AEBP1, AGMO, AGT, AGTR1, AKR1C2, ALDH16A1, ANGPTL2, ANK2, ANKFN1, ANO1, AP1M2, APLN, APOBEC3C, APOBEC3G, AQP3, ARHGAP30, ARNT2, ARSI, ASB2, ASGR1, ASS1, B3GALT1, B3GNT7, BATF2, BCAN, BCAS1, BCL2L15, BDKRB1, BDKRB2, BEAN1, BEX2, BHLHE41, BSN, BSPRY, BTN1A1, C1QTNF2, C1orf105, C20orf141, C3, C3AR1, C8orf44-SGK3, CA4, CACNA1S, CAMP, CASZ1, CCL2, CCL20, CCL22, CDH12, CDH13, CDH26, CDKN2D, CDRT4, CEACAM3, CES1, CFAP126, CGB5, CGB7, CGB8, CHGA, CHRNA6, CIMAP2, CLCNKB, CLDN2, CLEC19A, CLTRN, CNIH2, CNN1, CNTN5, COL13A1, COL15A1, COL1A2, COXFA4L3, CP, CPQ, CPS1, CPZ, CREB3L3, CRYAB, CSF3, CSPG4, CTAGE15, CYP19A1, CYP24A1, CYP3A7, CYP4F11, CYP4F3, DCC, DCHS2, DCSTAMP, DCT, DDX60L, DENND1C, DLX2, DMRT1, DNAH10, DNASE2B, DRGX, EFHD1, EGF, EGR3, EHF, ELOVL3, ERMN, EVI2A, EVI2B, FAM25A, FAM78A, FAM9B, FBXO25, FBXO40, FCGBP, FCMR, FGB, FGF20, FILIP1, FOS, FRZB, GABRQ, GAL3ST1, GAST, GBP6, GCKR, GCNT3, GIPR, GKN2, GOLGA8O, GPM6B, GPR4, GPRASP3, GRAP, HAP1, HELZ2, HGD, HOXA1, HPCAL4, HPD, HPGD, HSD17B13, HSD17B2, HSH2D, HTR1D, HTRA3, HYAL1, ICA1, IDO1, IFI6, IFITM1, IFNG, IGF2, IGF2BP1, IGFN1, IKBKE, IL1A, IL1B, IL24, IL36A, IL37, INHBB, ITGB2, ITGB7, JPH4, KCNH3, KCNH5, KCNU1, KHDC1L, KIAA1755, KLC3, KLHL41, KLRC2, KRT16, KRT6B, KRTAP1-3, KRTAP1-5, KRTAP13-2, KRTAP4-4, LAMB4, LAT2, LCK, LCN2, LHX2, LPP, LRG1, LRMDA, LRRC15, LRRN4, LUM, LY6K, MAP2, MAP6, MAP7D3, MASP1, MCAM, MCEMP1, MDGA1, MEP1B, MMP1, MMP10, MMP3, MPZ, MSMP, MUC13, MUC5AC, MYBPC1, MYOC, NEUROG2, NKX2-1, NOG, NRCAM, ODAPH, OLFML3, ONECUT3, OR14K1, OR2M4, P2RX5, P2RX7, P2RY6, PALMD, PAPPA, PAQR9, PARD3B, PCDH7, PCDHGC5, PDGFB, PECAM1, PITX3, PLA2G4D, PLET1, PLPPR4, PNMA2, POU3F2, PPBP, PPY, PRDM1, PRPH, PRSS8, PSG9, PTGIR, PTN, PTPN22, RAB42, RASL10A, RBM24, RBP7, RDH5, REG4, RHBG, RNF223, RTBDN, S100G, S1PR5, SACK1A, SCFD2, SCN3A, SCNN1B, SCNN1G, SCUBE3, SERPINA1, SERPINB2, SERPINB3, SFRP1, SH2D3C, SHH, SHISA2, SHISAL1, SIRPB2, SIX3, SLC10A4, SLC15A3, SLC17A7, SLC26A8, SLC30A3, SLC38A3, SLC38A4, SLC52A1, SLC9A2, SLCO4C1, SLITRK3, SMR3B, SNAI1, SNPH, SORBS2, SOX15, SP6, SPACDR, SPANXN4, SPATA31H1, SPHK1, SPINK2, SRRM3, SSTR2, ST6GAL1, SULT1E1, SUN3, TBC1D5, TENT5B, TH, THEMIS2, TLR10, TMC8, TMEM163, TMEM200B, TMEM255A, TMEM265, TMPRSS11F, TNF, TNFSF14, TREML4, TRIM29, TRPC3, TRPC6, TSPAN2, TVP23A, UGT1A8, UGT2A1, UNC13C, UTS2, VCAM1, VIPR1, VNN1, VSTM1, VTCN1, VWA1, WNT5B, ZNF467, ZNF469, ZNF711

Column: 41419_2025_7854_MOESM2_ESM.xlsx-H_DEGs_shARF_vs_Ctrl-Unnamed_2
Genes (601): AARD, ABCA8, ABCD2, ABCG4, ABTB3, ACER3, ACKR3, ACMSD, ACOD1, ACP7, ACSS1, ACTBL2, ADAM12, ADAMTS6, ADGRE1, ADGRG1, ADGRL3, ADRB1, AFF2, AGMO, AGT, AGTR1, AKT3, ALDH1A3, ALDH2, ALOX5AP, AMY1C, ANGPT4, ANKFN1, ANKRD33B, ANO1, ANO4, ANOS1, ANPEP, AOAH, APOBEC3C, APOBEC3D, APOBEC3G, APOBEC3H, APOL4, ARMCX6, ARNT2, ARRDC4, ASB2, ASTN1, ATP6V0D2, AWAT2, AXIN2, B3GALT5, B3GNT7, B4GALNT2, BASP1, BCAM, BCL11A, BCL2A1, BCO2, BDKRB1, BDKRB2, BEAN1, BEND7, BEX1, BIRC3, BRINP2, BST1, BTNL9, C10orf90, C2CD4A, C2CD4C, C2orf72, C3, C4BPB, C6orf58, C9orf57, CABP1, CACNA1S, CACNG6, CACNG7, CAMKV, CCBE1, CCDC110, CCDC141, CCDC69, CCL20, CCN4, CCNA1, CD177, CD69, CD74, CD82, CD96, CDH12, CDH22, CDH6, CDK20, CDK5R1, CDKN1A, CEACAM5, CEACAM6, CEBPD, CENPVL1, CENPVL2, CGB7, CGNL1, CHD5, CHRNA1, CHST5, CIDEC, CLEC5A, CLMN, CLXN, CNGB1, CNTN5, CNTNAP2, COBL, COL13A1, COL16A1, COL1A2, COL24A1, COL3A1, COL5A3, COL6A2, COL6A3, COLEC10, COX6B2, COX7B2, COXFA4L3, CPA2, CPED1, CRYAB, CSF2, CSF3, CTAG2, CTSS, CX3CL1, CXCL1, CXCL2, CXCL3, CXCL5, CXCL6, CXCL8, CYB5R2, DAW1, DCN, DHH, DHRS2, DKK3, DLX5, DLX6, DMRT3, DNAAF1, DNAH7, DNAH8, DNER, DOCK8, DOK7, DPF3, DPYSL4, EBI3, EFEMP1, EFNB3, ENPP3, ENTPD2, ENTPD3, EPB41L3, EPGN, EPHA4, EPS8L3, EPYC, EXOC3L1, F5, F8A3, FAM110C, FAM124B, FCGBP, FCRLA, FER1L6, FEZ1, FGD3, FGFBP1, FJX1, FLI1, FLRT2, FMNL1, FMR1NB, FN1, FNDC11, FNDC4, FNDC5, FOXA2, FOXN1, FOXQ1, FSTL4, GABRG1, GAL, GALNT5, GBX2, GDA, GIMAP2, GJA5, GJB2, GLIS3, GLYATL2, GPA33, GPR35, GPR39, GPR4, GPR65, GPR68, GPR84, GRAMD2B, GREM1, GSG1, GUCY1A1, GXYLT2, HDAC9, HEPHL1, HGD, HHIP, HKDC1, HLA-DPA1, HLA-DRB1, HLA-DRB5, HMGCS2, HOXA1, HOXA5, HOXA6, HOXB2, HOXB3, HOXB4, HOXB5, HOXB6, HOXB7, HOXB8, HOXB9, HOXC10, HOXC4, HOXC5, HOXC6, HOXC8, HPGD, HS3ST1, HSD11B2, HSD17B13, HTR1E, HTR2B, HTR7, ICA1, ID3, IER3, IFFO1, IGDCC4, IGF2, IGFBP2, IGFBP3, IGFBP7, IKBKE, IL11, IL15, IL17RE, IL1A, IL1B, IL1R1, IL1RAPL2, IL24, IL2RG, IL32, IL33, IL33R, IL36B, IL36G, IL37, IL6, INHBA, INHBB, IQGAP2, IRAK2, ISX, ITGB2, IYD, JAM2, JAM3, KAZN, KCNB1, KCNF1, KCNJ15, KCNJ2, KCNJ3, KCNJ6, KCNS3, KHDC1L, KIF12, KIF26A, KLHDC7B, KLHL41, KLK5, KRT16, KRT20, KRT6A, KRT6B, KRT79, KYNU, LAMB3, LCN2, LFNG, LGALS4, LGR5, LIF, LINGO2, LPL, LRP3, LRRC7, LUM, LVRN, LYPD1, LYPD5, MAGEC2, MAOB, MAP4K4, MARK1, MASP1, MATN4, MELTF, MFAP2, MMEL1, MMP1, MMP13, MMP14, MMP28, MPP4, MPZL2, MS4A2, MS4A3, MS4A7, MT1F, MUC13, MUC2, MUC3A, MUC5AC, MUC6, MYB, MYCN, MYH14, MYL10, MYO15B, MYOC, MYOM3, NALF1, NAP1L3, NBPF4, NCKAP5, NDN, NECAB2, NELL2, NEURL3, NFE2L3, NFKBIA, NFKBIZ, NGF, NLRP1, NLRP11, NLRP3, NMNAT3, NOX5, NPFFR2, NPW, NRG4, NTRK1, NXPH3, NYAP1, OLFM2, OR10AC1, OSCAR, OTOGL, PABPC5, PADI3, PAGE1, PANX2, PAPPA2, PCBP3, PCDH15, PCDHGA10, PCDHGC5, PCSK1, PCSK9, PDCD1LG2, PDE4B, PDE7B, PDGFA, PDGFB, PDGFRA, PDPN, PDZD4, PDZK1IP1, PECAM1, PEG3, PEX5L, PHACTR3, PHOSPHO1, PI3, PIANP, PIEZO2, PIK3AP1, PIK3CD, PINLYP, PKHD1, PLA2G4A, PLEKHG1, PLLP, PLPP4, POF1B, POU2F2, PPDPFL, PPP1R1B, PRB1, PROKR1, PRR29, PRSS2, PTGS2, PTHLH, PTK2B, PTPN22, PTPN5, PTPRO, PTX3, RAB3B, RAD21L1, RAG1, RAI2, RASGRP3, RASSF2, RDH12, RDH5, REEP2, REG4, RFX8, RIMS1, RIPOR2, RIPOR3, RNASE1, RNF212, ROBO4, RORB, RPGRIP1, RPRML, RSPH4A, RTN4RL2, RTP4, RUNX2, S100A3, S100A9, S1PR1, S1PR3, SAA1, SAA2, SAA2-SAA4, SACK1A, SACK1G, SAMD11, SAMD3, SARDH, SBK3, SCNN1B, SCNN1G, SCUBE3, SEC16B, SEMA3C, SEMA3G, SEMA6A, SEMA6B, SEMA7A, SERPINA1, SERPINA3, SERPINB2, SERPINB3, SERPINB4, SERPINB7, SFRP4, SGK1, SH2D1A, SH2D1B, SH3GL2, SHANK3, SHH, SHISAL1, SIMC1, SIRPB1, SIRPB2, SIRPD, SLA2, SLC14A1, SLC15A1, SLC26A4, SLC30A10, SLC38A4, SLC39A12, SLC43A3, SLC44A3, SLC5A12, SLC6A14, SLCO4C1, SLITRK3, SLPI, SMCO4, SNAP91, SNPH, SOCS2, SORBS2, SOWAHB, SPAG17, SPARC, SPNS2, SQOR, SRGN, SSTR5, SSX1, ST3GAL5, ST6GALNAC1, ST8SIA1, ST8SIA4, STARD6, STC1, STEAP4, STK26, STRA6, STXBP6, SULT1C4, SUN3, SUSD3, SVEP1, SYNPO, SYT11, SYT13, TAFA3, TAGLN3, TCIM, TCP11, TEX19, TGFBI, TGIF2LX, TIE1, TINAGL1, TLR5, TMEM132A, TMEM150C, TMEM163, TMEM35A, TMEM61, TMEM92, TMOD1, TMPRSS15, TMPRSS3, TMPRSS7, TMT1A, TNF, TNFAIP3, TNFRSF18, TNFRSF6B, TNFRSF8, TNFRSF9, TNFSF15, TNIP1, TRIM31, TRPV3, TSPYL5, TTC29, TTN, UBASH3A, UBE2QL1, UGT1A1, UGT1A6, UGT2B17, UGT2B7, UNC5C, UTS2, UTS2B, VCAN, VCX3A, VCX3B, VIPR1, VNN1, VNN2, VTN, WASF3, WFDC12, WNT9A, WSCD1, YPEL4, ZBTB46, ZC3H12A, ZDHHC11, ZDHHC11B, ZDHHC15, ZMAT4, ZNF467, ZNF488, ZNF492, ZNF541, ZNF568, ZNF682, ZNF711, ZSCAN18
